Paper: PMC10806268 (part 167 of 167)
Source: Rummagene, which extracts columns of genes from supplementary tables. Genes are given as human symbols even where the study used another organism, and not in the table's order.

Column: mmc5.xlsx-h_all_v2022_1_Hs_symbols-Unnamed_1919
Genes (6): DELE1, EIF4E2, ITGB1BP1, MAPK8IP1, N4BP1, ZBTB5

Column: mmc5.xlsx-h_all_v2022_1_Hs_symbols-Unnamed_1920
Genes (6): CD36, DNER, LRRC14, MAFB, RB1CC1, ROCK2

Column: mmc5.xlsx-h_all_v2022_1_Hs_symbols-Unnamed_1921
Genes (6): CDK1, FXR2, PAGE4, PUM1, S1PR2, THRAP3

Column: mmc5.xlsx-h_all_v2022_1_Hs_symbols-Unnamed_1922
Genes (6): ACVR2B, BAG4, CD70, FXR2, MED12, MELK

Column: mmc5.xlsx-h_all_v2022_1_Hs_symbols-Unnamed_1923
Genes (6): CD74, CDK11B, GTPBP1, MED13, MMP20, NPEPPS

Column: mmc5.xlsx-h_all_v2022_1_Hs_symbols-Unnamed_1924
Genes (6): APOBEC3B, CD79A, EEF1E1, ELMO1, KLF4, NR1I3

Column: mmc5.xlsx-h_all_v2022_1_Hs_symbols-Unnamed_1925
Genes (6): BAG5, CD79B, NR1H4, PTER, RBM39, TOMM70

Column: mmc5.xlsx-h_all_v2022_1_Hs_symbols-Unnamed_1926
Genes (6): AREL1, BAG3, CD81, COPS2, NR1D2, PDIA4

Column: mmc5.xlsx-h_all_v2022_1_Hs_symbols-Unnamed_1927
Genes (6): CHD1L, DMTF1, IGSF8, MARF1, MFN2, TBKBP1

Column: mmc5.xlsx-h_all_v2022_1_Hs_symbols-Unnamed_1928
Genes (6): ADGRE5, CASP8AP2, CLOCK, DZIP3, KIF14, TRIP11

Column: mmc5.xlsx-h_all_v2022_1_Hs_symbols-Unnamed_1929
Genes (5): BABAM2, EXOG, GTF3C5, MATR3, SAFB2

Column: mmc5.xlsx-h_all_v2022_1_Hs_symbols-Unnamed_1930
Genes (5): CD44, EIF5B, TGM5, TNFSF15, TRIM14

Column: mmc5.xlsx-h_all_v2022_1_Hs_symbols-Unnamed_1931
Genes (5): CDC34, CER1, N4BP1, PDIA4, TESPA1

Column: mmc5.xlsx-h_all_v2022_1_Hs_symbols-Unnamed_1932
Genes (5): BZW1, GAB2, NFE2L3, NR1H4, SLIT2

Column: mmc5.xlsx-h_all_v2022_1_Hs_symbols-Unnamed_1933
Genes (5): CARTPT, LHX2, PUM1, THOC1, TRIL

Column: mmc5.xlsx-h_all_v2022_1_Hs_symbols-Unnamed_1934
Genes (5): CASP8AP2, DHX34, MYOCD, NCOR1, PJA2
